Paper: PMC6600532
Source: Rummagene, which extracts columns of genes from supplementary tables. Genes are given as human symbols even where the study used another organism, and not in the table's order.

Column: molecules-24-02132.nxml--Fraction
Caption: Fractions with lethality of above 75% were considered promising. As can be seen in **Table 3**  Lethality percentage for the algal extract and column fractions at 100 ppm, as tested on four cancer cell linesF1F2F3F4F5F6F7F8V45S1
Genes (7): ATP5PF, F2, F3, F5, F7, F8, PSMD1
